Paper: PMC12861231
Gene lists read by software from the paper's tables and supplementary files (Rummagene). Names were converted to human gene symbols, whatever the organism studied; row order is not kept.

Column: main.nxml-Table-Gene
Genes (5): CCL5, EGFR, GAPDH, IL18, PECAM1

Column: mmc3.xlsx-Sheet1-Gene
Genes (1485): A2M, A2ML1, AADAC, AADACL2, ABCA12, ABCB10, ABHD14A, ABHD17B, ABHD5, ABLIM1, ABTB3, ACAT2, ACER1, ACKR1, ACKR4, ACP3, ACTA2, ADA, ADA2, ADAM12, ADAM28, ADAMDEC1, ADAMTS1, ADAMTS9, ADCY4, ADGRA2, ADGRE2, ADGRF1, ADGRF5, ADGRG1, ADGRL4, ADH7, ADSS1, AFG3L2, AGO4, AGPAT4, AHDC1, AHNAK2, AIF1, AIM2, AK4, AKAP12, AKAP19, AKIP1, AKNA, AKR1B1, AKR1B10, ALAD, ALDH1L2, ALDH2, ALDH3A2, ALDH3B2, ALOX12B, ALOX15B, ALOX5, ALOX5AP, ALPL, AMACR, AMMECR1, AMPD1, ANK3, ANKRD22, ANKRD29, ANKRD35, ANKRD6, ANO1, ANOS1, ANXA6, AOPEP, AP1AR, AP1S3, APBB1IP, APC, APLNR, APOBEC3G, APPL1, AQP9, ARAP2, ARF6, ARG1, ARHGAP15, ARHGAP25, ARHGAP35, ARHGAP45, ARHGAP9, ARHGDIB, ARHGEF2, ARHGEF26, ARHGEF28, ARHGEF37, ARID3A, ARL9, ARMCX3, ARRDC4, ARSA, ASPM, ASPRV1, ASS1, ATF5, ATL2, ATMIN, ATP10B, ATP10D, ATP11B, ATP13A4, ATP1B1, ATP23, ATP2A3, ATP6V1C2, ATP7A, ATP8B2, ATXN3, B3GNT5, BAMBI, BANK1, BBIP1, BBOX1, BBS7, BCAT1, BCL11A, BCL11B, BCL2A1, BCL2L11, BEX5, BHLHE41, BICD2, BIN2, BLOC1S2, BLTP3B, BLZF1, BMF, BMP6, BMPR1B, BNC1, BNIP3, BNIPL, BOC, BPGM, BPIFC, BRD7, BRIP1, BSPRY, BTG2, BTK, BTN3A2, C11orf96, C16orf54, C19orf33, C1QA, C1QB, C1QC, C1S, C1orf115, C1orf21, C21orf91, C2orf76, C3, C4A, C5AR1, C6orf132, C7orf57, CA12, CA13, CADM1, CALCRL, CALML5, CALU, CAMK1D, CAMSAP1, CAPNS2, CARD8, CBR3, CCDC69, CCDC71L, CCDC88A, CCL18, CCL19, CCL3, CCL5, CCN1, CCN2, CCN4, CCNE2, CCPG1, CCR1, CCR2, CCR7, CD14, CD163, CD177, CD180, CD19, CD2, CD200, CD207, CD27, CD300A, CD34, CD36, CD37, CD38, CD3D, CD48, CD52, CD53, CD69, CD74, CD79A, CD79B, CD93, CDC42EP3, CDC7, CDCA7, CDCA7L, CDH13, CDH19, CDH5, CDHR1, CDIN1, CDK14, CDK19, CDK5R1, CDK8, CDKN2B, CDS1, CDSN, CEACAM1, CEBPG, CELSR2, CENPU, CEP128, CEP15, CEP76, CEP83, CERCAM, CFAP20DC, CFAP251, CFB, CFH, CFHR2, CFI, CFL2, CHAC1, CHI3L2, CHL1, CHML, CHMP4C, CHN1, CHPF, CHRNA9, CHST11, CHST12, CHST15, CHST2, CILK1, CIPC, CKAP2, CLCA4, CLDN10, CLDN20, CLEC1A, CLIP1, CLIP4, CLMP, CLN8, CLPTM1L, CLPX, CMAS, CMTM7, CNFN, CNKSR3, CNRIP1, CNTNAP3, COBL, COL15A1, COL17A1, COL21A1, COL23A1, COL4A1, COL4A2, COL4A3, COL4A4, COL4A6, COL6A2, COMMD2, COMMD8, COMP, COQ2, CORO1A, COTL1, CPEB2, CPNE5, CR2, CRACDL, CREB3L2, CRELD2, CRY1, CRYBG2, CSF1R, CSF2RB, CSF3, CSF3R, CSRP2, CST6, CTH, CTHRC1, CTNNAL1, CTNNBIP1, CTSH, CTSS, CTSV, CTSZ, CTTNBP2, CTTNBP2NL, CUX1, CWC27, CWH43, CXCL1, CXCL12, CXCL13, CXCL14, CXCL2, CXCL3, CXCL5, CXCL6, CXCL8, CXCR4, CYBA, CYBC1, CYFIP2, CYP24A1, CYP27C1, CYP2C18, CYP2C9, CYP3A5, CYP4F22, CYP4X1, CYSLTR1, CYTH4, CYTIP, DAAM1, DAB2, DAPK1, DAPL1, DBI, DCHS1, DCT, DDIT4, DDIT4L, DDX52, DDX60, DEFB1, DEFB4A, DEGS1, DENND1C, DENND2C, DENND3, DENND4C, DENND5B, DEPDC7, DEPP1, DEPTOR, DERL3, DGAT2, DIP2B, DLX3, DMKN, DNAAF1, DNAJA4, DNAJB9, DNER, DOCK2, DOCK8, DOCK9, DOK3, DOK4, DSC1, DSC2, DSC3, DSG1, DST, DTL, DUOX1, DUSP14, DUSP5, DYNLT2B, DYNLT3, DYRK2, E2F5, E2F8, EAF1, EAF2, EBF1, ECM1, ECSCR, EDEM1, EDEM2, EEA1, EFNA4, EFS, EGFL6, EGFR, EGLN3, EGR1, EGR3, ELF5, ELMO1, ELMOD1, ELOVL2, ELOVL4, ELOVL6, ELOVL7, EMCN, EML1, EMP3, ENDOD1, ENDOU, ENG, ENO2, ENPEP, ENPP2, ENTPD1, ENTPD5, EPB41L4B, EPB41L5, EPCAM, EPDR1, EPHA7, EPHX2, EPHX3, EPOR, EPPK1, ERBB3, ERC2, EREG, ERI2, ERLEC1, ERN1, ESAM, ESF1, ESRP1, ESYT3, ETFDH, ETS1, ETV3, EVI2A, EVI2B, EXPH5, EZH2, F13A1, F2RL1, F3, FABP4, FAHD1, FAIM, FAM107B, FAM110C, FAM117A, FAM117B, FAM131A, FAM135A, FAM162A, FAM171A1, FAM177A1, FAM20A, FAM20C, FAM3B, FAM89A, FAP, FBN1, FBXO28, FBXO3, FBXO45, FCER1A, FCER1G, FCGR2A, FCGR2B, FCGR2C, FCGR3A, FCGR3B, FCGRT, FCHSD2, FCMR, FCN1, FCRL5, FCRLA, FCRLB, FDCSP, FERMT3, FETUB, FEZ1, FFAR2, FICD, FIGNL1, FILIP1L, FKBP11, FKBP2, FLG, FLG2, FLI1, FLRT3, FMNL1, FMO1, FMO2, FMOD, FNBP1L, FNDC1, FNDC3A, FNDC3B, FOLR2, FOS, FOSB, FOXN1, FOXP2, FPR1, FRMD4B, FRS2, FSTL1, FUCA1, FUCA2, FUT8, FXYD5, FYB1, FYCO1, FZD10, FZD5, G0S2, GABBR1, GALNT12, GALNT5, GALNT7, GAN, GANAB, GAREM1, GAS2L1, GAS6, GBGT1, GBP6, GCA, GDA, GDAP1, GDF15, GGH, GGT6, GHR, GID4, GIMAP1-GIMAP5, GIMAP2, GIMAP4, GJA3, GJA5, GJC1, GK5, GLCCI1, GLCE, GLDC, GLMN, GMFG, GNAI1, GNG7, GNL2, GNLY, GOLGA2, GOLGA6L4, GPR15LG, GPR160, GPR34, GPR37, GPR65, GPSM2, GPSM3, GPX7, GRAMD1A, GRAMD1C, GRHL1, GRHL3, GRIP1, GRTP1, GSTA4, GTSF1, GUCY1B1, GUF1, GYPC, GZMB, GZMK, H1-10, H4C1, HACE1, HAL, HAS2, HAUS6, HBA1, HBB, HBD, HBG1, HCK, HCLS1, HDAC9, HEPH, HERC6, HERPUD1, HIBCH, HID1, HINT3, HLA-DMA, HLA-DOB, HLA-DQA1, HLF, HMGCR, HMGCS1, HMGN5, HNRNPU, HOMER1, HOMER2, HOOK1, HOOK2, HOOK3, HOPX, HORMAD1, HPGD, HS3ST6, HSD11B1, HSD17B11, HSDL2, HSH2D, HSP90B1, HSPA13, HSPA14, HSPA2, HSPA4L, HSPB8, HTATIP2, HTR3A, HYOU1, ICAM1, ICAM2, ICAM3, ID4, IFFO2, IFI27, IFI30, IFIT1, IFITM2, IFNAR2, IFRD1, IFT57, IFT74, IGDCC4, IGF1R, IGF2, IGFBP3, IGFBP4, IGFBP5, IGFL1, IGH, IGK, IGLL5, IGSF9, IKZF1, IKZF3, IL10RA, IL16, IL17RD, IL18, IL19, IL1A, IL1B, IL1R2, IL20RA, IL24, IL2RB, IL2RG, IL32, IL36R, IL36RN, IL6, IL7, IL7R, IMPA2, ING2, INHBA, INPP4A, INPP5D, IPPK, IRAG2, IREB2, IRF4, IRF8, IRX3, IRX4, ISG20, ISL1, ISOC1, ITGA4, ITGA5, ITGA7, ITGA8, ITGAL, ITGAM, ITGAX, ITGB2, ITM2C, IVL, IVNS1ABP, JAK3, JAM2, JCHAIN, JPH1, KANK1, KARS1, KAT2B, KCNA3, KCNE3, KCNJ8, KCNK1, KCNMB1, KCNN3, KCTD15, KCTD7, KCTD9, KDELR3, KDM1B, KDM3A, KDR, KIAA0040, KIAA1671, KICS2, KIF11, KIF13A, KIF21A, KISS1R, KLF12, KLF14, KLF2, KLF3, KLF4, KLF8, KLHDC7B, KLHL21, KLHL6, KLK10, KLK11, KLK7, KLRB1, KMO, KMT5A, KPNA4, KRAS, KRT1, KRT10, KRT15, KRT16, KRT19, KRT2, KRT23, KRT3, KRT76, KRT80, KRTCAP2, KRTDAP, KYNU, L3MBTL4, LAMC2, LANCL1, LANCL3, LAPTM5, LAT2, LAX1, LBH, LBP, LCE1B, LCE2B, LCE3D, LCK, LCMT2, LCP1, LCP2, LDAF1, LDB2, LEO1, LGALS1, LGALS7, LGALS8, LGALSL, LGR4, LHX6, LILRB1, LIMCH1, LIMK2, LMO7, LONRF1, LOXL2, LPAR3, LPXN, LRIG3, LRP11, LRP4, LRRC1, LRRC57, LRRFIP2, LSP1, LTB4R, LURAP1L, LY6D, LY6G6C, LY9, LY96, LYAR, LYN, LYST, LYVE1, LYZ, LZIC, MAF, MAL2, MAMDC2, MAML3, MANSC1, MAP2, MAP3K9, MAP4K3, MAP4K5, MAP7, MAPK13, MAPK6, MAPT, MARCKSL1, MAST1, MAST4, MCTP1, MCUR1, ME1, MED4, MEF2B, MEF2C, MEGF9, MEI1, MEIS1, MEOX1, MERTK, METTL8, MFHAS1, MFN1, MFNG, MFSD6, MGAT2, MGLL, MGP, MICAL2, MICALL1, MICB, MINK1, MIOS, MKNK2, MLANA, MLIP, MLKL, MME, MMP1, MMP12, MMP13, MMP14, MMP2, MMP3, MMP7, MMP9, MMUT, MN1, MNDA, MOGS, MORC4, MPEG1, MPHOSPH8, MPP7, MPPED2, MPZL2, MRPL19, MS4A1, MS4A4A, MS4A6A, MS4A7, MSH2, MSX2, MTCL1, MTF1, MTHFD2L, MTPAP, MUC15, MUC4, MYCBP2, MYCL, MYDGF, MYH11, MYL9, MYO1F, MYO1G, MZB1, NAA15, NAE1, NCF1, NCF2, NCF4, NCKAP1L, NCOR2, NEBL, NECTIN4, NEDD9, NEFL, NEFM, NEMF, NES, NEU1, NFE2L2, NFIX, NGEF, NHLH2, NHS, NHSL1, NICOL1, NID1, NID2, NIP7, NIPAL2, NIPSNAP3A, NKG7, NLRC3, NMNAT2, NMT2, NMU, NOAZFP, NOD2, NOL4L, NOS1, NPR3, NR4A1, NR4A2, NRCAM, NRIP1, NRTN, NSF, NSG1, NT5C1B-RDH14, NT5C3A, NUDT12, NUDT15, NUF2, NUP210, NXT2, OCLN, ODAM, ODAPH, OGFRL1, OGN, OIP5, OLFM1, OLFML2B, OLFML3, OSBPL1A, OSBPL6, OTUD6B, OXCT1, P2RX4, P2RX7, P2RY1, P2RY13, P2RY8, PAG1, PAK1IP1, PALM2AKAP2, PANK1, PANK3, PANX1, PAPLN, PAQR3, PAQR5, PARD6G, PARM1, PATJ, PBDC1, PCDH17, PCDH7, PCDHB14, PCED1B, PCNX2, PCSK6, PDCD7, PDCL3, PDE4B, PDGFC, PDGFD, PDGFRB, PDIA4, PDK1, PDLIM2, PDZD2, PDZD8, PDZRN4, PEAR1, PECAM1, PER2, PF4, PFKFB2, PGAP1, PGAP4, PGM2, PGPEP1, PGRMC2, PHAX, PHF14, PHLDA1, PHLPP1, PHOSPHO2, PI15, PIGA, PIGW, PIK3AP1, PIK3CB, PIK3CG, PIK3R3, PIM2, PIP5K1B, PIR, PITPNM3, PKHD1L1, PKIG, PKP1, PKP3, PLA1A, PLA2G12A, PLA2G2D, PLA2G3, PLA2G4C, PLA2G7, PLA2R1, PLAAT1, PLAC8, PLAGL1, PLAT, PLCG2, PLD3, PLEKHA1, PLEKHF2, PLEKHO1, PLPP5, PLVAP, PLXDC1, PLXDC2, PLXNC1, PLXND1, PNOC, POF1B, POLE2, POLR3G, POU2F3, PPBP, PPCDC, PPIG, PPM1L, PPP1R14C, PPP1R16B, PPP2R2C, PPP2R3A, PRAG1, PRDX4, PREX1, PRIMA1, PRKCB, PRKX, PRMT3, PROK2, PRPF39, PRXL2A, PSORS1C2, PTGDS, PTGER3, PTGR1, PTGS2, PTP4A3, PTPN13, PTPN21, PTPN22, PTPN7, PTPRC, PTPRCAP, PTPRJ, PTPRZ1, PUS7, PXDN, QPRT, RAB25, RAB26, RAB27B, RAB30, RAB38, RAB39B, RAB40C, RAB4A, RABAC1, RAC2, RAET1E, RAI14, RALGAPA1, RAMP2, RAMP3, RANBP9, RAP2A, RAPGEFL1, RAPH1, RARRES2, RASAL2, RASAL3, RASD2, RASEF, RASGRP3, RASSF2, RASSF4, RASSF6, RCAN3, RCSD1, RDH10, RDH12, REEP1, RELCH, RFC5, RFLNB, RGCC, RGS1, RGS18, RGS2, RGS20, RGS3, RGS4, RGS5, RHOF, RHOH, RIMS3, RIOK3, RIPOR2, RIPOR3, RLIG1, RNASE1, RNASE6, RNASE7, RNASET2, RNF141, RNF166, RNF217, RNF6, ROBO2, RORA, RPE, RPF1, RPN2, RPP40, RPS6KA5, RPTN, RRAGD, RRBP1, RRM1, RRP15, RUNX3, RWDD4, S1PR3, SAA1, SAA2-SAA4, SACK1B, SACK1C, SACK1G, SAMD9, SAMSN1, SASH1, SASH3, SC5D, SCAMP5, SCD, SCNN1B, SCNN1G, SDC2, SDF2L1, SDR16C5, SDR9C7, SEC11C, SEC14L1, SECISBP2L, SEL1L, SEL1L3, SELE, SELENOM, SELL, SELP, SELPLG, SEMA3C, SEMA6D, SEPTIN10, SEPTIN6, SERINC2, SERINC5, SERPINA1, SERPINB11, SERPINB13, SERPINB5, SERPINB7, SERPINB8, SERPINB9, SERPINH1, SERPINI1, SERTAD4, SETD6, SETD9, SFMBT2, SFRP2, SFRP4, SGMS1, SGMS2, SH2B3, SH2D3C, SH3GL3, SH3RF2, SH3YL1, SHANK3, SHB, SHROOM3, SHTN1, SIDT1, SIPA1L2, SIT1, SLA, SLAMF6, SLAMF7, SLC12A8, SLC15A1, SLC15A2, SLC16A6, SLC16A7, SLC16A9, SLC17A9, SLC19A2, SLC1A5, SLC22A23, SLC25A43, SLC25A45, SLC27A6, SLC2A10, SLC2A13, SLC2A14, SLC2A3, SLC35F5, SLC38A10, SLC38A5, SLC39A14, SLC39A6, SLC39A7, SLC39A8, SLC47A2, SLC6A14, SLC7A11, SLC7A7, SLCO2B1, SLFN11, SLITRK6, SLK, SLURP1, SMAP2, SMARCA4, SMPDL3A, SMPDL3B, SNRPN, SNX16, SOCS3, SOCS6, SOWAHC, SOX2, SOX6, SPAG16, SPAG17, SPAG4, SPATA18, SPATS2, SPIN4, SPINK5, SPRR2G, SPRYD7, SPTLC3, SRD5A1, SREK1IP1, SRGAP2B, SRGN, SSR3, SSR4, SSX2IP, ST3GAL1, ST6GAL1, ST6GALNAC4, ST8SIA4, STAB1, STAP1, STK17B, STK39, STRA6, STX19, STXBP3, STXBP5, SULF1, SYNE1, TACC2, TADA1, TAGAP, TAGLN, TAPBP, TAPBPL, TARS1, TBC1D1, TBC1D10C, TBC1D9, TBXAS1, TCEA3, TCIM, TCIRG1, TCN2, TDO2, TEK, TENM2, TENT5B, TENT5C, TET2, TET3, TFAP2A, TFAP2C, TFDP1, TFPI, TGFB3, TGM2, TGM5, TGM7, TGS1, THAP2, THEMIS2, TIAM1, TIE1, TIGD2, TIMP1, TIMP4, TINAGL1, TIPE3, TLCD3A, TLCD4, TLR10, TLR9, TM4SF18, TMC8, TMEM117, TMEM140, TMEM14A, TMEM154, TMEM156, TMEM17, TMEM176A, TMEM176B, TMEM205, TMEM237, TMEM263, TMEM273, TMEM65, TMEM79, TMOD2, TMOD3, TMPRSS11B, TMPRSS11D, TMPRSS2, TNFAIP6, TNFRSF17, TNFRSF19, TNFRSF1B, TNFSF13, TNS3, TOM1L1, TOR3A, TP53INP1, TPM1, TPPP, TPPP3, TPRG1, TPST2, TRAM2, TRERF1, TRIB1, TRIM13, TRIM7, TRMT2B, TRPS1, TSC22D3, TSPAN11, TSPAN13, TSPAN18, TTC22, TTC39A, TTC39B, TTC39C, TUBA4A, TUBB2A, TUFT1, TUSC3, TUT7, TXN, TXNDC11, TXNDC15, TXNRD1, TYRP1, UBE2V2, UBR3, UCHL3, UCP2, UEVLD, UGT2B17, UNC13B, UNG, USP38, USP46, USP53, UTP11, UTP15, VANGL2, VAV1, VAV3, VCAM1, VCAN, VCPKMT, VLDLR, VNN1, VNN2, VOPP1, VPS13C, VSNL1, VTA1, VWF, WAS, WBP4, WDR20, WDR47, WEE1, WFDC1, WFDC5, WFS1, WIPF1, WNK1, WNT2, WNT2B, WWTR1, XBP1, XDH, XG, XK, YOD1, YTHDC2, ZBED6, ZBP1, ZBTB38, ZBTB7A, ZC3H12D, ZDHHC11, ZDHHC13, ZDHHC21, ZFAT, ZHX1, ZNF107, ZNF165, ZNF215, ZNF273, ZNF275, ZNF326, ZNF367, ZNF430, ZNF431, ZNF440, ZNF562, ZNF57, ZNF573, ZNF658, ZNF681, ZNF711, ZNF750, ZNF770, ZNF800, ZNF823, ZNRF3
